Source: Rummagene, which extracts columns of genes from supplementary tables. Genes are given as human symbols even where the study used another organism, and not in the table's order.

Genes (10): KRAS, FBXW7, TP53, NTRK3, STK11, NOTCH1, NTRK2, EGFR, PIK3CA, MET
Column: jpm-14-00839.nxml-Table_3-Gene

Paper: PMC11355616
